Paper: PMC9098426
Gene lists read by software from the paper's tables and supplementary files (Rummagene). Names were converted to human gene symbols, whatever the organism studied; row order is not kept.

Column: 41540_2022_225_MOESM2_ESM.xls-Sheet1-Ensembl_Gene_ID
Caption: SF genes from previously published studies24–26,35,36, Spliceosome database37, and SpliceAid 2 database38 (Supplementary file **1**)  Supplementary_file_1
Genes (486): ACIN1, AFF2, AGGF1, ALYREF, AQR, ARGLU1, ARL6IP4, BAG2, BARD1, BCAS1, BCAS2, BUB3, BUD13, BUD31, C1QBP, C9orf78, CACTIN, CASC3, CCAR1, CCAR2, CCDC12, CCNQ, CD2BP2, CDC40, CDC5L, CDK10, CDK11A, CDK12, CDK5, CELF1, CELF2, CELF3, CELF4, CELF5, CELF6, CFAP20, CHERP, CIRBP, CIRSR, CLASRP, CLK1, CLK2, CLK3, CLK4, CLN5, CLNS1A, CLP1, CPSF1, CPSF2, CPSF3, CPSF6, CPSF7, CRNKL1, CSN3, CSTF1, CSTF2, CSTF3, CTNNBL1, CWC15, CWC22, CWC25, CWC27, DAZAP1, DBR1, DDX1, DDX17, DDX18, DDX19A, DDX19B, DDX20, DDX21, DDX23, DDX27, DDX39A, DDX39B, DDX3X, DDX3Y, DDX41, DDX42, DDX46, DDX5, DDX50, DDX6, DEK, DHX15, DHX16, DHX30, DHX32, DHX34, DHX35, DHX36, DHX38, DHX40, DHX57, DHX8, DHX9, DNAJC6, DNAJC8, EEF1A1, EFTUD2, EIF2S2, EIF3A, EIF4A3, ELAVL1, ELAVL2, ELAVL3, ELAVL4, ESRP1, ESRP2, ESS2, FAM32A, FAM50A, FAM50B, FMR1, FRA10AC1, FRG1, FUBP1, FUBP3, FUS, FXR1, GEMIN2, GEMIN4, GEMIN5, GEMIN6, GEMIN7, GEMIN8, GPATCH1, GPATCH11, GPATCH3, GPATCH8, GPKOW, GRSF1, HNRNPA0, HNRNPA1, HNRNPA2B1, HNRNPA3, HNRNPAB, HNRNPC, HNRNPCL1, HNRNPCL3, HNRNPD, HNRNPDL, HNRNPF, HNRNPH1, HNRNPH2, HNRNPH3, HNRNPK, HNRNPL, HNRNPLL, HNRNPM, HNRNPR, HNRNPU, HNRNPUL1, HNRNPUL2, HRH1, HSPA1A, HSPA1B, HSPA5, HSPA8, HSPB1, HTATSF1, IGF2BP3, IK, ILF2, ILF3, INTS1, INTS3, INTS4, INTS5, INTS6, INTS6L, INTS7, ISY1, IVNS1ABP, JUP, KHDRBS1, KHDRBS2, KHDRBS3, KHSRP, KIN, LENG1, LGALS3, LSM1, LSM10, LSM11, LSM2, LSM3, LSM4, LSM5, LSM6, LSM7, LSM8, LUC7L, LUC7L2, LUC7L3, MAGOH, MAGOHB, MATR3, MBNL1, MBNL2, MBNL3, MELK, MFAP1, MFSD11, MIP, MOV10, MSI1, MSI2, MTREX, MYEF2, NAA38, NCBP1, NCBP2, NCBP3, NELFE, NKAP, NOL3, NONO, NOSIP, NOVA1, NOVA2, NRIP2, NSRP1, NUDT21, NUFIP1, NUMA1, NXF1, NXT1, PABPC1, PABPN1, PAPOLA, PAXBP1, PCBP1, PCBP2, PCBP3, PCBP4, PCF11, PDCD7, PHF5A, PLRG1, PNN, POLR2A, POLR2B, POLR2C, POLR2D, POLR2E, POLR2F, POLR2G, POLR2H, POLR2I, POLR2J, POLR2K, POLR2L, PPAN, PPIE, PPIG, PPIH, PPIL1, PPIL2, PPIL3, PPIL4, PPM1G, PPP1CA, PPP1R8, PPP4R2, PPWD1, PQBP1, PRCC, PRMT5, PRMT7, PRP4K, PRPF18, PRPF19, PRPF3, PRPF31, PRPF38A, PRPF38B, PRPF39, PRPF4, PRPF40A, PRPF40B, PRPF6, PRPF8, PSEN1, PSIP1, PSKH1, PTBP1, PTBP2, PTBP3, PUF60, QKI, RACK1, RALY, RALYL, RAVER1, RAVER2, RBBP6, RBFOX1, RBFOX2, RBM10, RBM14, RBM15, RBM15B, RBM17, RBM22, RBM23, RBM25, RBM26, RBM27, RBM28, RBM3, RBM39, RBM4, RBM42, RBM45, RBM47, RBM4B, RBM5, RBM7, RBM8A, RBMS1, RBMX, RBMX2, RBMXL1, RBMXL2, RNF113A, RNF20, RNF213, RNF34, RNF40, RNPC3, RNPS1, RPS13, RSRC1, SAP18, SAP30BP, SART1, SART3, SCAF1, SDE2, SEC31B, SF1, SF3A1, SF3A2, SF3A3, SF3B1, SF3B2, SF3B3, SF3B4, SF3B5, SF3B6, SFPQ, SFSWAP, SLU7, SMC1A, SMN1, SMNDC1, SMU1, SNIP1, SNRNP200, SNRNP25, SNRNP27, SNRNP35, SNRNP40, SNRNP48, SNRNP70, SNRPA, SNRPA1, SNRPB, SNRPB2, SNRPC, SNRPD1, SNRPD2, SNRPD3, SNRPE, SNRPF, SNRPG, SNRPN, SNU13, SNUPN, SNURF, SNW1, SON, SPEN, SREK1, SRPK1, SRPK2, SRPK3, SRRM1, SRRM2, SRRT, SRSF1, SRSF10, SRSF11, SRSF12, SRSF2, SRSF3, SRSF4, SRSF5, SRSF6, SRSF7, SRSF8, SRSF9, SSB, STEEP1, STRAP, SUGP1, SYF2, SYNCRIP, TAF15, TARDBP, TCERG1, TDRD9, TFIP11, TGS1, THOC1, THOC2, THOC3, THOC5, THOC6, THOC7, THRAP3, TIA1, TIAL1, TNPO1, TNPO3, TOE1, TOP1, TOP1MT, TOPORS, TRA2A, TRA2B, TRIM24, TRIR, TRPT1, TSEN2, TSEN34, TSEN54, TTC14, TTF2, TXNL4A, TXNL4B, U2AF1, U2AF1L4, U2AF2, U2SURP, UBL5, UPF1, UPF2, UPF3A, UPF3B, USP39, VIRMA, WAC, WBP11, WBP4, WDR25, WDR77, WDR83, WT1, WTAP, XAB2, YBX1, YBX3, YJU2, YJU2B, YTHDC1, ZBTB35, ZC3H11A, ZC3H13, ZC3H18, ZC3H4, ZC3HAV1, ZCCHC10, ZCCHC8, ZCRB1, ZFR, ZMAT2, ZMAT5, ZMYM3, ZNF207, ZNF326, ZNF346, ZNF830, ZRANB2, ZRSR2

Column: 41540_2022_225_MOESM2_ESM.xls-Sheet1-Gene_name
Caption: SF genes from previously published studies24–26,35,36, Spliceosome database37, and SpliceAid 2 database38 (Supplementary file **1**)  Supplementary_file_1
Genes (487): ACIN1, AFF2, AGGF1, ALYREF, AQR, ARGLU1, ARL6IP4, BAG2, BARD1, BCAS1, BCAS2, BUB3, BUD13, BUD31, C1QBP, C9orf78, CACTIN, CASC3, CCAR1, CCAR2, CCDC12, CCNQ, CD2BP2, CDC40, CDC5L, CDK10, CDK11A, CDK12, CDK5, CELF1, CELF2, CELF3, CELF4, CELF5, CELF6, CFAP20, CHERP, CIRBP, CIRSR, CLASRP, CLK1, CLK2, CLK3, CLK4, CLN5, CLNS1A, CLP1, CPSF1, CPSF2, CPSF3, CPSF6, CPSF7, CRNKL1, CSN3, CSTF1, CSTF2, CSTF3, CTNNBL1, CWC15, CWC22, CWC25, CWC27, DAZAP1, DBR1, DDX1, DDX17, DDX18, DDX19A, DDX19B, DDX20, DDX21, DDX23, DDX27, DDX39A, DDX39B, DDX3X, DDX3Y, DDX41, DDX42, DDX46, DDX5, DDX50, DDX6, DEK, DHX15, DHX16, DHX30, DHX32, DHX34, DHX35, DHX36, DHX38, DHX40, DHX57, DHX8, DHX9, DNAJC6, DNAJC8, EEF1A1, EFTUD2, EIF2S2, EIF3A, EIF4A3, ELAVL1, ELAVL2, ELAVL3, ELAVL4, ESRP1, ESRP2, ESS2, FAM32A, FAM50A, FAM50B, FMR1, FRA10AC1, FRG1, FUBP1, FUBP3, FUS, FXR1, GEMIN2, GEMIN4, GEMIN5, GEMIN6, GEMIN7, GEMIN8, GPATCH1, GPATCH11, GPATCH3, GPATCH8, GPKOW, GRSF1, HNRNPA0, HNRNPA1, HNRNPA2B1, HNRNPA3, HNRNPAB, HNRNPC, HNRNPCL1, HNRNPCL3, HNRNPD, HNRNPDL, HNRNPF, HNRNPH1, HNRNPH2, HNRNPH3, HNRNPK, HNRNPL, HNRNPLL, HNRNPM, HNRNPR, HNRNPU, HNRNPUL1, HNRNPUL2, HRH1, HSPA1A, HSPA1B, HSPA5, HSPA8, HSPB1, HTATSF1, IGF2BP3, IK, ILF2, ILF3, INTS1, INTS3, INTS4, INTS5, INTS6, INTS6L, INTS7, ISY1, IVNS1ABP, JUP, KHDRBS1, KHDRBS2, KHDRBS3, KHSRP, KIN, LENG1, LGALS3, LSM1, LSM10, LSM11, LSM2, LSM3, LSM4, LSM5, LSM6, LSM7, LSM8, LUC7L, LUC7L2, LUC7L3, MAGOH, MAGOHB, MATR3, MBNL1, MBNL2, MBNL3, MELK, MFAP1, MFSD11, MIP, MOV10, MSI1, MSI2, MTREX, MYEF2, NAA38, NCBP1, NCBP2, NCBP3, NELFE, NKAP, NOL3, NONO, NOSIP, NOVA1, NOVA2, NRIP2, NSRP1, NUDT21, NUFIP1, NUMA1, NXF1, NXT1, PABPC1, PABPN1, PAPOLA, PAXBP1, PCBP1, PCBP2, PCBP3, PCBP4, PCF11, PDCD7, PHF5A, PLRG1, PNN, POLR2A, POLR2B, POLR2C, POLR2D, POLR2E, POLR2F, POLR2G, POLR2H, POLR2I, POLR2J, POLR2K, POLR2L, PPAN, PPIE, PPIG, PPIH, PPIL1, PPIL2, PPIL3, PPIL4, PPM1G, PPP1CA, PPP1R8, PPP4R2, PPWD1, PQBP1, PRCC, PRMT5, PRMT7, PRP4K, PRPF18, PRPF19, PRPF3, PRPF31, PRPF38A, PRPF38B, PRPF39, PRPF4, PRPF40A, PRPF40B, PRPF6, PRPF8, PSEN1, PSIP1, PSKH1, PTBP1, PTBP2, PTBP3, PUF60, QKI, RACK1, RALY, RALYL, RAVER1, RAVER2, RBBP6, RBFOX1, RBFOX2, RBM10, RBM14, RBM15, RBM15B, RBM17, RBM22, RBM23, RBM25, RBM26, RBM27, RBM28, RBM3, RBM39, RBM4, RBM42, RBM45, RBM47, RBM4B, RBM5, RBM7, RBM8A, RBMS1, RBMX, RBMX2, RBMXL1, RBMXL2, RNF113A, RNF20, RNF213, RNF34, RNF40, RNPC3, RNPS1, RPS13, RSRC1, SAP18, SAP30BP, SART1, SART3, SCAF1, SCNM1, SDE2, SEC31B, SF1, SF3A1, SF3A2, SF3A3, SF3B1, SF3B2, SF3B3, SF3B4, SF3B5, SF3B6, SFPQ, SFSWAP, SLU7, SMC1A, SMN1, SMNDC1, SMU1, SNIP1, SNRNP200, SNRNP25, SNRNP27, SNRNP35, SNRNP40, SNRNP48, SNRNP70, SNRPA, SNRPA1, SNRPB, SNRPB2, SNRPC, SNRPD1, SNRPD2, SNRPD3, SNRPE, SNRPF, SNRPG, SNRPN, SNU13, SNUPN, SNURF, SNW1, SON, SPEN, SREK1, SRPK1, SRPK2, SRPK3, SRRM1, SRRM2, SRRT, SRSF1, SRSF10, SRSF11, SRSF12, SRSF2, SRSF3, SRSF4, SRSF5, SRSF6, SRSF7, SRSF8, SRSF9, SSB, STEEP1, STRAP, SUGP1, SYF2, SYNCRIP, TAF15, TARDBP, TCERG1, TDRD9, TFIP11, TGS1, THOC1, THOC2, THOC3, THOC5, THOC6, THOC7, THRAP3, TIA1, TIAL1, TNPO1, TNPO3, TOE1, TOP1, TOP1MT, TOPORS, TRA2A, TRA2B, TRIM24, TRIR, TRPT1, TSEN2, TSEN34, TSEN54, TTC14, TTF2, TXNL4A, TXNL4B, U2AF1, U2AF1L4, U2AF2, U2SURP, UBL5, UPF1, UPF2, UPF3A, UPF3B, USP39, VIRMA, WAC, WBP11, WBP4, WDR25, WDR77, WDR83, WT1, WTAP, XAB2, YBX1, YBX3, YJU2, YJU2B, YTHDC1, ZBTB35, ZC3H11A, ZC3H13, ZC3H18, ZC3H4, ZC3HAV1, ZCCHC10, ZCCHC8, ZCRB1, ZFR, ZMAT2, ZMAT5, ZMYM3, ZNF207, ZNF326, ZNF346, ZNF830, ZRANB2, ZRSR2

Column: 41540_2022_225_MOESM4_ESM.xls-HCT116_ARNTL_KO-Gene
Caption: complete list of candidates categorized based on cancer hallmarks is provided in Supplementary file **3**  Supplementary_file_3
Genes (193): ACAA1, ACP1, ACSL3, ACTB, ACTG1, ACVR2A, ALDH7A1, ALDOA, ALDOC, AP1G2, AP1S2, AP3D1, ARHGAP5, ARNT, ARRB2, ASAH1, ATF2, ATG16L2, ATG4B, ATP1A3, ATP1B3, ATP6V0A1, ATP6V0C, ATP6V0D1, BCL2L11, BIRC3, BLM, BMPR1A, BPNT1, CANX, CAPN2, CARD8, CCND3, CCNG1, CD164, CD59, CD82, CDK4, CDKN2A, CFLAR, CHKB, CHRNA7, CLTA, CLTCL1, CLU, CSNK1G2, CTBP1, CTNS, CTSA, CTSB, DCLRE1C, DDX5, DIABLO, DIAPH1, DLST, DNMT1, DNMT3A, DUSP9, DVL1, DVL2, DYNC1LI2, E2F3, E2F5, EIF4B, ENTPD4, EPB41, EPB41L2, EXO1, EXOC3, EXOC4, F8, FADS2, FGFR4, FLNB, FSCN1, GABARAPL1, GGA2, GLB1, GLI2, GNB2, GNB3, GOT2, GPC3, GRIN1, GRK6, HIF1A, HK2, HLA-DMA, HOMER3, HSPA8, IFNGR2, IL12A, IL18, ILK, INSR, IRAK1, IRF9, ITGA7, KLF4, KSR1, LIG1, LIPE, LMO7, MAP3K11, MAPK8IP3, MAPK9, MAPKAPK3, MCOLN1, ME2, MECOM, MGST3, MLH3, MOCS2, MPST, MSH6, MUS81, NFATC2, NOS3, OGG1, PAK6, PALS1, PARD6A, PARP3, PDCD4, PDGFA, PFKFB2, PGF, PHKG2, PIK3R3, PKN1, PLK3, POLD4, POLL, POLR1C, POLR2H, POLR3E, PPARA, PPP2R2D, PPP2R3A, PPP2R5C, PPP2R5E, PPP4C, PRKCH, PRPS1, PSMC5, PSMF1, PTPRM, RAB5C, RASA4, RASSF6, RPA1, SAV1, SCARB1, SCARB2, SDHA, SDHB, SENP2, SETDB1, SGSH, SH2D2A, SH3BP2, SHISA5, SIN3A, SLC16A3, SLC27A1, SLC2A4, SMAD3, SMAD4, SMUG1, SPHK1, SPP1, SREBF1, STMN1, STRADA, SUOX, SYK, TBL1XR1, TCF7L2, THEM4, THRA, TJP1, TNFRSF10B, TNFRSF12A, TOP3B, TP53, TP73, TRMU, TSC1, TUBA1C, TUBB6, WWTR1, XRCC3, YWHAE

Column: 41540_2022_225_MOESM4_ESM.xls-HCT116_NR1D1_KO-Gene
Caption: complete list of candidates categorized based on cancer hallmarks is provided in Supplementary file **3**  Supplementary_file_3
Genes (268): ABCA2, ACAA1, ACACA, ACAT1, ACOX1, ACP1, ACSBG1, ACSL3, ACSL5, ACTB, ACTG1, ACVR1C, ADAR, ADCY3, ADCY6, ADPGK, AKT1, AKT1S1, ALDH1A3, ALDOA, ALDOC, ANK3, AP1G2, AP3D1, AP3S1, APC, APEX1, ARNT, ASAH1, ATF2, ATG4B, ATG7, ATP1A3, ATP1B3, ATP6AP1, ATP6V0A1, ATP6V0C, ATP6V0D1, ATP6V1D, ATP6V1E2, AXIN2, BAK1, BAX, BCL2L11, BECN1, BIRC3, BLM, BMPR1A, BNIP3, BOC, BPNT1, BRAP, CALM1, CAPN2, CARD8, CAV2, CCND3, CD44, CD59, CD82, CDC25B, CDC42, CDK4, CDKN2A, CHRNA7, CLDN15, CLDN7, CLN5, CLTA, CLTCL1, CLU, CRB3, CREB3, CSNK1E, CSNK2B, CTBP1, CTNNA1, CTNNB1, CTSA, CTSB, CTTN, DCLRE1C, DDX5, DGKZ, DIABLO, DKK1, DLD, DLG3, DVL1, DVL2, DVL3, DYNC1LI1, E2F3, EIF4B, ENTPD4, ERBB3, EXO1, EXOC3, FGFR1, FGFR4, FHL1, FLNA, FLNB, FRMD6, GGA2, GLB1, GLI2, GNB2, GPC1, GPI, GPT2, GRK6, HDAC2, HGS, HK2, HLA-DMA, HOMER3, HPSE, HRAS, HSP90AA1, HSPA8, HYAL1, IFNGR2, IL10RB, IL18, ILK, IRAK1, IRAK4, IRF7, IRF9, ITGA2B, ITGA6, ITGA7, KITLG, KLF4, LAMA5, LIG3, LITAF, LLGL2, LMNA, LMNB2, LMO7, LPAR2, LPAR5, MAGI1, MAP2K2, MAP3K8, MAPK11, MAPK12, MAPK8IP3, MAPKAPK3, MDM4, MED13L, MEF2C, MGST3, MLST8, MOCS2, MPST, MUS81, MYL12A, NAGPA, NAT1, NCK1, NCK2, NFATC1, NFATC2, NFS1, NOS3, NTHL1, OGDH, OGG1, PALS1, PARP3, PDCD4, PDK1, PFKFB2, PFKM, PHKG2, PIK3R3, PLA2G6, PLCG1, PLD1, PLK3, POLB, POLE4, POLL, POLR1D, POLR2H, POLR3E, PPP2R3A, PPP2R5D, PPP4C, PRKD2, PRMT1, PSAP, PSMC5, PSMD13, PSMD2, PSME1, PSPH, PTEN, PTPN2, RAB2A, RAB5B, RAD52, RASA4, RASSF5, RGL2, RPA1, RPS6KA4, RPS6KA5, RTEL1, SAV1, SCARB1, SCARB2, SCO2, SENP2, SERPINA1, SETDB1, SGSH, SH2D2A, SH3BP2, SHMT2, SHROOM2, SIPA1, SLC16A3, SLC7A5, SMAD2, SMAD4, SMAD5, SMUG1, SORT1, SPHK1, SPTAN1, SRC, SREBF1, STK11, STMN1, STRADA, SYK, SYNGAP1, TBL1XR1, TEAD1, TEAD4, TFDP1, TGIF2, THEM4, TJP1, TJP3, TKT, TNFAIP3, TNFRSF12A, TNFRSF1A, TOP3B, TP53, TP73, TPI1, TRAF2, TRIM25, TSC1, TUBA1C, TUBA4A, USP7, VAPA, VCAN, VEGFA, VEGFB, YWHAE

Column: 41540_2022_225_MOESM4_ESM.xls-HCT116_PER2_KO-Gene
Caption: complete list of candidates categorized based on cancer hallmarks is provided in Supplementary file **3**  Supplementary_file_3
Genes (220): ABCA2, ACAA1, ACACA, ACAT1, ACP1, ACSL5, ACSS2, ACTB, ACTG1, ACTN1, ADH5, AKT1S1, ALDH1A3, ALDH7A1, ALDOA, ANK3, AP1G2, AP3D1, APC, ARHGEF1, ARNT, ASAH1, ATG4B, ATP1A3, ATP1B3, ATP6AP1, ATP6V0A1, ATP6V0B, ATP6V0C, ATP6V0D1, ATP6V0E1, ATP6V0E2, ATP6V1D, ATP6V1H, BAIAP2, BAX, BCL2L11, BECN1, BIRC3, BLM, BMPR1A, CALM1, CAPN2, CARD8, CAV1, CCNG1, CD164, CD59, CDK4, CDKN2A, CFLAR, CHD8, CHRNA7, CLDN7, CLTA, CLTCL1, CLU, CPT2, CREB3, CSF2RA, CSNK2B, CTBP1, CTNNA1, CTNNB1, CTNND1, CTSA, CTSB, CTSC, CTTN, CYCS, DCLRE1C, DDX5, DGKZ, DIABLO, DLG1, DVL1, E2F3, EDA, EIF4B, EPB41, EPB41L2, EPOR, FADS2, FHL1, FLNA, FSCN1, GGA2, GLB1, GLI2, GNB2, GRK6, HDAC2, HGS, HK2, HLA-DMA, HMMR, HOMER3, HRAS, HRK, HSP90AB1, HSPA8, IDH3B, IL18, ILK, IRAK1, IRF9, KLF4, KRIT1, LIFR, LIG1, LIPE, LMNB2, LPAR5, LRP6, MAGI1, MAPK12, MAPK8IP3, MAPK9, MAPKAPK3, MED16, MED17, MFSD8, MGST3, MSH6, MYH10, NAGLU, NAGPA, NCK1, NFATC1, NFATC2, NFKBIB, NFS1, NOS3, NR4A1, OGG1, PALS1, PARP3, PARVB, PDGFA, PDK1, PFKFB2, PFKFB4, PFKM, PFN2, PHKG2, PIK3R3, PLAT, PLK3, POLB, POLL, POLR1D, POLR2H, POLR3E, PPM1A, PPP2R2D, PPP2R3A, PPP2R5C, PPP3CA, PPP4C, PPP5C, PPT2, PRKAG1, PRKCH, PRKD2, PRMT1, PSMA3, PSMD1, PSMD2, PSMD7, PSMF1, PTEN, PVR, RAB5C, RPA1, RPS6KA5, RPS6KB1, RPS6KB2, RTEL1, RXRB, SCO2, SDHA, SDHB, SEC61A1, SENP2, SERPINA1, SGSH, SH3BP2, SIPA1, SLC16A3, SLC22A5, SLC27A5, SMAD5, SMUG1, SPHK1, SPP1, SRC, SREBF1, STK11, STK36, STRADA, SYK, SYNGAP1, TBL1XR1, TFDP1, TGFBR1, THEM4, TJP1, TNFRSF10B, TNFRSF12A, TP53, TP73, TPI1, TRMU, TUBA1C, TUBB6, VAPA, VEGFA, WWC1, YWHAE, ZYX
